Paper: PMC7813870
Gene lists read by software from the paper's tables and supplementary files (Rummagene). Names were converted to human gene symbols, whatever the organism studied; row order is not kept.

Column: 41398_2020_1186_MOESM5_ESM.xlsx-Table1C-Unnamed_3
Caption: Suppl Table1C
Genes (61): ABCA12 AGAP2 ARHGEF3 ARID5B ATP2B4 CACHD1 CAMTA1 CASZ1 DHRS3 DHX30 DNAH2 DPYSL2 DSCAML1 FAM131A FAM222A FOXP4 FXYD6 GLTP HM13 IGFBP7 IL6R INTS9 IRF2BPL IRF6 JAK1 KIF21B KIF6 MAN1C1 MAP3K6 MDGA1 MEF2C MEGF6 MYO5A NACC2 NAV1 NCALD NCLN NFIA NID1 NRSN2 NTM PADI2 PHLDB1 POFUT3 RAPGEF3 RASL11B RIN2 ROR1 RXRA SH3GL3 SLC35F1 SNX20 SYNPR TAGLN TGFBRAP1 TLE3 TNFRSF19 TTC7A WDR91 XRCC1 ZEB2

Column: 41398_2020_1186_MOESM3_ESM.xlsx-Table1A-Unnamed_4
Caption: Suppl Table1A
Genes (362): ABCA12 ABCC3 ABCD1 ACOT7 ACSM5 ACTA2 ACTB ACTN1 ADAM19 ADAMTS2 ADGRD1 ADORA1 AFAP1 AGAP2 AGRN AIF1L AKAP8 ANGPT2 ANKRD13B AP1M2 AQP9 ARHGAP22 ARHGEF3 ARID5B ARVCF ASS1 ATG14 ATP2B4 ATP2C2 ATXN2 ATXN7L1 BAG3 BCAS1 BCL6B BOLL C1orf56 CACHD1 CACNA1A CACNA1I CAMKK2 CAMTA1 CARD9 CARM1 CARMIL2 CASZ1 CBFA2T3 CCDC12 CCND3 CCSER2 CD200 CDH13 CDH22 CDH4 CELSR1 CFAP77 CHAF1A CHL1 CHST11 CLPTM1 CNKSR2 CNTROB COL14A1 COL25A1 COL4A1 COL6A3 COTL1 CPN2 CROCC2 CSMD1 CTIF CUX2 DAGLA DAPP1 DAZAP1 DDC DDIT4 DENND1A DHRS3 DHX30 DISP3 DLX3 DMXL2 DNAH2 DNAI1 DNAJC11 DNMT1 DPYSL2 DSCAM DSCAML1 DTX4 DYNC1H1 DYSF EDN3 EFTUD2 EMD EML3 ENG ENOX1 EPHB2 ERN1 ETV5 EVC EXOC4 FAM131A FAM13A FAM184B FAM222A FAM43A FBXO31 FCRLB FGFR2 FHL2 FIBCD1 FOXF1 FOXN3 FOXP4 FRMPD3 FUBP3 FXYD6 FZD7 FZR1 GALNT11 GALNT16 GBE1 GCNT7 GFI1 GLI2 GLIS3 GLTP GNA11 GPATCH2L GPNMB GPR108 GPR62 GRHL1 GSS HCN1 HM13 HMCN2 HMGB3 HMX1 ICAM5 IGFBP7 IL17D IL18 IL6R INSR INTS9 IRF2BPL IRF6 ITGA3 JAK1 JARID2 JPH3 KCNH7 KDM2B KDM4B KIAA0513 KIF1B KIF21B KIF6 KIRREL3 KLF12 KLHL3 LAMP2 LARGE1 LCN10 LDB3 LDLR LEMD2 LIN28B LMTK3 LOXL2 LRCOL1 LRMDA LRRC8A LUZP1 MAD1L1 MAN1C1 MAP3K13 MAP3K6 MATN3 MCPH1 MDGA1 MEF2C MEGF6 MGAT5B MLXIP MMP16 MN1 MPPED1 MPZ MRTFA MTCL1 MYLK4 MYO5A MYOM1 MYRF NACC2 NAV1 NCALD NCAM1 NCLN NEURL1 NFIA NFIX NHS NID1 NLE1 NMI NOL10 NOTCH1 NPHP4 NR2F2 NR4A1 NRSN2 NTM NTNG2 NUDCD3 NUP160 OLFM2 OPCML OTOP1 PADI2 PALD1 PARVB PAXIP1 PCDH9 PCSK6 PCSK9 PCTP PDE4B PEBP4 PHKA2 PHLDB1 PIK3CD PIN1 PITPNC1 PLCL1 PLEKHA6 PLEKHG3 PLXNB2 PNPLA7 POFUT3 POLDIP3 POLG2 PPARD PPP2R5C PRDM16 PREX1 PRKCZ PRRX2 PSMG1 PTGIS PTPRS RAB11FIP4 RALY RAPGEF3 RASL11B RAVER2 RCAN2 RCOR1 REM1 RHOJ RIN2 RNF167 ROR1 RPS6KC1 RRBP1 RUFY1 RUFY3 RUNX3 RXRA SACK1B SAFB2 SALL2 SCAP SCAPER SCARA5 SCUBE1 SDHC SEMA4D SEMA5A SGSM3 SH2B3 SH3GL1 SH3GL3 SHC3 SIL1 SKAP1 SKI SLC13A3 SLC15A4 SLC24A5 SLC25A25 SLC35F1 SLC6A11 SLC6A3 SLC7A5 SLC9A9 SLCO2A1 SLIT1 SMARCA4 SNCAIP SNRK SNX20 SORBS3 SPON1 SPTBN1 STMN3 SYK SYN3 SYNE2 SYNPR TAFA5 TAGLN TBX2 TCF20 TGFB1I1 TGFBRAP1 THOP1 TIAM1 TLE3 TLL2 TLN1 TMED2 TMEM108 TNFRSF19 TNRC18 TNS3 TOLLIP TP53INP2 TP73 TRAF3 TRIM26 TRPM2 TRPV1 TRPV3 TTC7A TUB UBASH3A UBE2O UQCC2 URGCP USH2A USP3 VAV2 VPS13D VPS8 VSTM2L VWC2 WDR35 WDR91 WWC3 XRCC1 YBX3 ZDHHC3 ZEB2 ZFPM2 ZNF423 ZNF521 ZNRF1

Column: 41398_2020_1186_MOESM6_ESM.xlsx-Table1D-Supplementary_Table_1D
Caption: by the highest of numbers of DMCs combined between the two tissues. Supplementary Table **1D**  Suppl Table1D
Genes (134): ABCA12 ABCC3 ACOT7 ADAM19 ADAMTS2 ADGRD1 AGAP2 ANKRD13B ARHGEF3 ARID5B ATP2B4 ATP2C2 ATXN7L1 C1orf56 CACHD1 CACNA1A CAMKK2 CAMTA1 CARM1 CARMIL2 CASZ1 CDH13 CDH4 CELSR1 CFAP77 COL14A1 COL4A1 CSMD1 CTIF DDIT4 DENND1A DHRS3 DHX30 DNAH2 DNAJC11 DPYSL2 DSCAM DSCAML1 EPHB2 ERN1 ETV5 FAM131A FAM184B FAM222A FBXO31 FIBCD1 FOXP4 FUBP3 FXYD6 FZR1 GLTP HM13 IGFBP7 IL17D IL6R INTS9 IRF2BPL IRF6 JAK1 JPH3 KDM2B KIAA0513 KIF1B KIF21B KIF6 KIRREL3 LARGE1 LOXL2 LRRC8A LUZP1 MAN1C1 MAP3K6 MCPH1 MDGA1 MEF2C MEGF6 MRTFA MYO5A NACC2 NAV1 NCALD NCLN NFIA NID1 NPHP4 NRSN2 NTM NTNG2 PADI2 PALD1 PARVB PCDH9 PCSK9 PDE4B PEBP4 PHKA2 PHLDB1 PIK3CD POFUT3 PPARD PRDM16 PTPRS RAPGEF3 RASL11B RIN2 ROR1 RXRA SCUBE1 SH3GL1 SH3GL3 SKAP1 SLC35F1 SLIT1 SMARCA4 SNX20 SORBS3 SYN3 SYNPR TAFA5 TAGLN TCF20 TGFBRAP1 TLE3 TMEM108 TNFRSF19 TNRC18 TTC7A VAV2 WDR91 WWC3 XRCC1 ZEB2 ZFPM2 ZNF423

Column: 41398_2020_1186_MOESM4_ESM.xlsx-Table1B-Unnamed_4
Caption: the total number of DMCs identified in the hippocampus and blood, respectively. Supplementary Table **1A–C**  Suppl Table1B
Genes (879): AACS ABCA12 ABCA7 ABCB8 ABCC3 ABHD17A ABHD2 ABI2 ABL1 ABLIM2 ABTB2 ACACB ACLY ACOT7 ACP4 ACSF3 ACSL5 ACTR3B ADAM19 ADAM23 ADAMTS17 ADAMTS2 ADAMTSL4 ADCY3 ADCY4 ADGRA2 ADGRA3 ADGRD1 ADHFE1 AFF3 AFG3L2 AGAP2 AGPAT3 AJAP1 AK7 AK8 AKAP8L ALK ALKAL2 ALKBH3 ALPL ALX4 AMPH ANGEL1 ANGPT1 ANK1 ANKRD10 ANKRD13B ANKRD23 ANKRD54 ANKS1A ANO3 ANO4 ANO6 AOC3 AOPEP APBB2 APOC2 APPL1 ARFIP1 ARHGAP12 ARHGAP23 ARHGAP28 ARHGAP44 ARHGEF10L ARHGEF3 ARHGEF40 ARHGEF7 ARID5B ARK2C ARMC2 ARMC6 ARMC9 ARNT2 ASAP2 ASCC2 ASCL2 ASH1L ASIC3 ATAD2 ATG16L1 ATG4C ATP2B4 ATP2C2 ATP6V0A1 ATP6V1E2 ATP9A ATRIP ATXN10 ATXN7L1 AUTS2 B3GALT4 B3GAT1 B4GALNT1 BAHCC1 BANF2 BCL11B BCL9L BCORL1 BEAN1 BGN BICRAL BIN1 BMP7 BRD4 BRF2 BRINP2 BTBD17 BTBD9 C16orf54 C19orf25 C1QTNF1 C1orf56 C2 C3orf70 CACHD1 CACNA1A CACNA2D1 CACNG2 CADM4 CADPS CAMK2G CAMKK2 CAMTA1 CAPN1 CARD11 CARM1 CARMIL2 CASQ2 CASS4 CASZ1 CBX6 CC2D1A CCDC102A CCDC177 CCDC6 CCDC69 CCDC88C CD47 CD82 CD93 CDC42BPA CDH13 CDH4 CDHR1 CDK5RAP2 CDKL1 CELSR1 CFAP161 CFAP43 CFAP77 CHAT CHRNG CHST8 CIB1 CIITA CILP2 CIMAP2 CITED4 CKAP4 CLSTN1 CLTB CLYBL CMIP CNN1 CNOT12 CNP COBL COL14A1 COL20A1 COL26A1 COL4A1 COL4A2 COL5A1 COL9A1 COLEC12 COLGALT2 COMP COPZ2 CORO2B CPED1 CRADD CREB3L3 CRIP2 CRMP1 CROCC CRTC1 CRY1 CSMD1 CSRNP1 CTIF CTNNBIP1 CTTN CUX1 CXorf58 CYFIP2 CYTH4 DACT3 DAGLB DAPK2 DAPK3 DAXX DCLK2 DCPS DDIT4 DDX54 DENND1A DEPTOR DGKD DGKH DGKZ DHRS3 DHRS9 DHX30 DHX34 DHX37 DIS3L2 DISP1 DLX2 DMD DNAAF10 DNAH10 DNAH11 DNAH2 DNAI3 DNAJC11 DNAJC7 DNMBP DOCK11 DOCK2 DPP6 DPP9 DPPA4 DPYSL2 DRC1 DRC11 DRC3 DSCAM DSCAML1 DST DUOX2 DUS1L DUSP10 DUSP2 DUSP29 DUSP4 DZANK1 EBF1 EBF2 EEPD1 EFCAB6 ELOA ENOSF1 ENPEP ENTPD3 EPHA2 EPHB2 EPO EPOP ERAP1 ERBB2 ERCC6 ERLEC1 ERN1 ESRRG ETV5 EVI5L EVL EVPL EXT1 EXTL3 F2RL3 FADS2 FAM124A FAM131A FAM184A FAM184B FAM222A FAM78A FARP1 FASTKD2 FAT4 FAXC FBN1 FBXL14 FBXO31 FCHO1 FEZ1 FGD6 FGF18 FGFR3 FGR FHAD1 FHDC1 FHL5 FIBCD1 FKBP10 FLI1 FNBP1 FNIP2 FOCAD FOXA3 FOXO3 FOXP4 FSD1 FSTL4 FTO FUBP3 FUT7 FXYD6 FYCO1 FYN FZD1 FZR1 G6PC1 GABPB1 GABRA3 GABRA5 GABRB2 GABRB3 GALK2 GALNT17 GALNT2 GAN GATA2 GATA6 GCKR GCNT1 GFI1B GIPC1 GIT1 GLI3 GLP1R GLTP GNAL GNPDA1 GPAT4 GPC2 GPR179 GPR31 GRB7 GRIA1 GRIK4 GRK6 GRM4 GSK3A GTF2F2 H6PD HAPLN1 HCN2 HDAC4 HECW2 HEPACAM HERPUD2 HES7 HIPK2 HM13 HPCAL1 HS3ST1 HS3ST3A1 HS6ST2 HSPG2 IARS2 IDH1 IFT43 IGDCC3 IGF2BP1 IGF2BP2 IGFBP7 IGSF9B IKZF1 IL12RB1 IL16 IL17D IL34 IL4 IL6R ILRUN INPP5A INPP5D INTS10 INTS9 IQCJ-SCHIP1 IQSEC2 IRF2BPL IRF6 ISG20 ISG20L2 ISYNA1 ITGA11 ITGAV ITPR3 ITPRIPL1 JAG1 JAK1 JAK3 JDP2 JPH3 KANSL1L KANSL3 KAT6B KATNB1 KCNAB2 KCNIP3 KCNJ6 KCNQ1 KCNQ2 KCNQ5 KDM2B KIAA0513 KIAA1549 KIAA1614 KIF1B KIF21B KIF26A KIF3C KIF6 KIRREL3 KLF7 KLHL26 KLHL29 KLHL30 KLK13 KLK14 KLK15 KPNA1 KRT14 LAMB1 LAMC3 LARGE1 LATS2 LETM1 LGI2 LGR6 LGSN LHFPL6 LIMK1 LIPC LMNB2 LMTK1 LMX1A LOXL2 LRCH3 LRIG1 LRIT3 LRP1 LRP12 LRRC74A LRRC8A LRRN2 LRRN4CL LTBP3 LUZP1 LYL1 LYRM7 MADD MAGI2 MAN1C1 MANBA MAP3K6 MAP4K4 MAP7 MAP7D1 MAPK11 MAPK1IP1L MAPK9 MATN2 MCC MCF2L MCPH1 MDFI MDGA1 MED27 MEF2C MEGF11 MEGF6 MEX3B MFN2 MICALL1 MMP15 MMP19 MMP2 MRAS MRPL13 MRTFA MSI2 MSRA MTERF2 MTHFD1L MTHFSD MTMR3 MTOR MVB12B MXRA8 MYBPC1 MYH14 MYO16 MYO5A MYT1 NACC2 NAV1 NBEA NCALD NCKAP1L NCLN NCOA7 NCOR2 NDST1 NECAB3 NECTIN1 NECTIN2 NEK6 NEMF NEU2 NFATC2 NFIA NFKBIA NFKBIL1 NHERF4 NIBAN3 NID1 NKAIN2 NKD1 NMBR NMNAT2 NOS1 NPAS3 NPEPPS NPHP4 NPTN NR2C2AP NR4A2 NRROS NRSN2 NT5DC3 NTM NTNG2 NTRK3 NUAK1 NUP50 NXN ODAD4 OGDHL ONECUT1 OPA3 OSTF1 P2RX7 P4HA2 PACSIN2 PADI2 PADI4 PALD1 PALLD PALMD PARVB PARVG PCDH9 PCDHGA6 PCSK2 PCSK7 PCSK9 PDE4B PDS5A PDZD2 PEBP4 PEF1 PERP PEX14 PFKL PFN2 PGRMC1 PHF12 PHF21B PHKA2 PHLDB1 PHTF2 PIK3C2B PIK3CD PIP4K2B PIP5K1B PKDREJ PKIB PKN1 PLA2G6 PLAUR PLCB2 PLCE1 PLCG2 PLEKHG5 PLIN3 PLXNA2 PNMA8A PNMT POC1B POFUT3 PPARA PPARD PPIL1 PPIL2 PPP1R11 PPP1R37 PPP2R1B PPP2R2C PRDM16 PRF1 PRKCSH PROX1 PRPF6 PRRC2A PRRG3 PSAT1 PSD3 PTCH1 PTF1A PTK2 PTK6 PTP4A3 PTPA PTPN21 PTPN23 PTPN3 PTPN5 PTPN7 PTPRG PTPRM PTPRS PYGB RAB11FIP5 RAB27A RABL6 RANBP3 RAPGEF3 RARB RASL11B RASSF5 RBBP8NL RBM41 RBMX2 RCAN3 RCC1L RERE REXO1 RFX4 RFXANK RGS14 RHBDL3 RIMBP2 RIN1 RIN2 RMDN3 RNF146 RNGTT ROR1 RPH3A RPS19BP1 RPS6KA1 RPS6KA3 RREB1 RRM2B RRN3 RSPH9 RSPO2 RUVBL2 RXRA SAG SAMD12 SAMD4A SASH1 SCARF2 SCIN SCN4A SCN8A SCUBE1 SCUBE2 SDCCAG8 SDSL SEC16A SEL1L SELPLG SEMA4B SEMA6B SENP6 SERINC2 SERINC5 SETD5 SETD7 SGTA SH2D3C SH3BP1 SH3GL1 SH3GL3 SH3PXD2B SIAH3 SKAP1 SLC10A6 SLC12A4 SLC12A8 SLC23A2 SLC25A45 SLC27A1 SLC29A3 SLC2A4 SLC35D1 SLC35F1 SLC35F2 SLC36A1 SLC36A2 SLC37A1 SLC39A10 SLC44A2 SLC6A9 SLC7A1 SLC9A6 SLCO3A1 SLCO4A1 SLIT1 SMAD1 SMAD6 SMARCA4 SMARCB1 SMARCC1 SMOC1 SMOC2 SMYD2 SNX20 SNX4 SORBS3 SOX13 SPACA6 SPAG9 SPATA2 SPATA20 SPINDOC SPOCK1 SPRTN SPSB1 SRCIN1 SRGAP2 SRL SRRM3 ST6GAL2 ST6GALNAC3 STAB2 STAC2 STEAP3 STK10 STK40 STX2 SUMF1 SYBU SYN3 SYNE3 SYNJ2 SYNPR SYT2 SYT7 SYTL1 SZT2 TAFA5 TAGLN TAMM41 TAOK3 TBC1D22B TBC1D8 TBCCD1 TCF20 TCF4 TCTN2 TECPR2 TEKTL1 TESC TEX14 TFEB TGFBRAP1 TJAP1 TJP1 TJP2 TK2 TLE1 TLE2 TLE3 TM4SF5 TMCC2 TMCO4 TMEM108 TMEM132B TMEM132E TMEM135 TMEM161A TMEM201 TMEM263 TMEM51 TNFRSF19 TNFRSF9 TNIP1 TNNI3 TNRC18 TP53BP2 TP53I11 TPCN1 TPH2 TRAPPC14 TRDN TREML1 TRIM27 TRPC3 TRPM1 TRPM3 TSHZ2 TSLIG2 TST TSTD1 TTBK1 TTC7A TTC7B TTLL5 TXNRD2 UBASH3B UBE2Z UBE4B UBL4A UBR5 UNC13C UNC5B UPB1 USP10 UTP20 VAC14 VASN VAV2 VAX2 VEGFC VEZT VGLL4 VTI1A WASF2 WDCP WDFY4 WDR72 WDR91 WDTC1 WFS1 WHRN WNT7B WWC3 WWOX XKR7 XRCC1 XRN2 XRRA1 YBX2 ZBTB16 ZBTB18 ZBTB21 ZBTB46 ZBTB8A ZC3HAV1 ZCCHC24 ZEB2 ZFHX3 ZFP36L1 ZFP57 ZFPM1 ZFPM2 ZFYVE28 ZHX2 ZIC4 ZNF219 ZNF280C ZNF335 ZNF367 ZNF385A ZNF423 ZNF473 ZNF558 ZNF592 ZNF827 ZNF865 ZSWIM8

Column: 41398_2020_Article_1186.nxml--Gene
Caption: associated with 362 genes, whereas the DMCs identified in the blood were associated with 88**1**  List of 20 top genes that showed DMCs in common between the hippocampus (HPC) and whole blood samples, rank-ordered by the greatest number of DMCs combined between the two tissue typesRangeNFIACAMTA1AGAP2PRDM16MAP3K6SNX20PHLDB1ROR1NAV1MDGA1IRF2BPLCASZ1ADGRD1HM13KIF6PARVBTNFRSF19KIF21BNCLNSYN3
Genes (20): ADGRD1 AGAP2 CAMTA1 CASZ1 HM13 IRF2BPL KIF21B KIF6 MAP3K6 MDGA1 NAV1 NCLN NFIA PARVB PHLDB1 PRDM16 ROR1 SNX20 SYN3 TNFRSF19
